Paper: PMC12121173
Source: Rummagene, which extracts columns of genes from supplementary tables. Genes are given as human symbols even where the study used another organism, and not in the table's order.

Column: 12014_2025_9544_MOESM1_ESM.xlsx-Discovery_cohort_decode-gene
Genes (1733): A1BG, A4GALT, A4GNT, AASDHPPT, ABHD10, ABLIM3, ABO, ACAA1, ACADM, ACADSB, ACADVL, ACAN, ACAP2, ACAT1, ACAT2, ACBD7, ACE, ACOT13, ACP1, ACP5, ACP6, ACVRL1, ACY1, ACYP2, ADA2, ADAM22, ADAM23, ADAM9, ADAMTS13, ADAMTS5, ADAMTSL1, ADAMTSL2, ADGRE2, ADGRE5, ADGRF5, ADGRG1, ADH1A, ADH1B, ADH1C, ADH4, ADH5, ADH6, ADH7, ADI1, ADIPOQ, ADK, ADM2, ADPRS, ADSS1, AFM, AGER, AGFG1, AGRN, AGRP, AGT, AHSG, AIF1, AIF1L, AKR1A1, AKR1B1, AKR1C3, AKR1C4, AKR1D1, AKR7A2, AKR7A3, ALAD, ALB, ALCAM, ALDH1A1, ALDH2, ALDH3A1, ALDH3B1, ALDH6A1, ALDOB, ALDOC, ALKBH3, ALOX15B, ALPG, AMBP, AMIGO2, AMY1A, AMY2A, AMY2B, ANG, ANGPT1, ANGPT2, ANGPTL1, ANGPTL3, ANGPTL4, ANKRD27, ANTXR1, ANTXR2, ANXA1, ANXA11, ANXA2, ANXA4, ANXA5, ANXA7, AOC1, AOC2, AP1G2, AP2A2, APCS, APLP2, APMAP, APOA1, APOA4, APOA5, APOB, APOBEC3G, APOC1, APOC3, APOE, APOF, APOH, APOL1, APOL3, APOM, APP, APRT, ARB2A, ARF4, ARFIP1, ARG1, ARHGAP25, ARHGAP45, ARHGEF25, ARL3, ARL4D, ARPC1B, ARRB1, ARSA, ARSB, ARSK, ART3, ART4, ASAH2, ASB9, ASF1A, ASGR1, ASIP, ASL, ASPH, ASPN, ASRGL1, ATF6, ATF6B, ATP1B2, ATRN, ATXN3, AZGP1, B3GALT6, B3GAT3, B3GLCT, B3GNT2, B3GNT8, B4GALT1, B4GALT2, B4GALT6, B4GALT7, BCAM, BCAN, BCAT2, BCHE, BCL10, BDH2, BDNF, BET1L, BID, BIN1, BLVRB, BMP1, BMP7, BMPER, BOC, BOLA1, BOLA3, BPHL, BPI, BPIFB1, BPNT1, BPNT2, BRD2, BRSK2, BST1, BTC, BTD, BTN3A3, BTNL8, BTNL9, C1QC, C1QL1, C1QTNF3, C1QTNF5, C1QTNF9, C1R, C1RL, C1S, C1orf198, C1orf56, C2, C3, C4BPA, C5, C6, C7, C8G, C9, CA1, CA10, CA11, CA12, CA13, CA3, CA6, CA8, CACNA2D3, CACYBP, CADM1, CALB2, CALCB, CALCOCO2, CAMK2D, CAMP, CAPG, CAPN2, CASP3, CASS4, CAT, CBL, CBLIF, CBLN1, CBLN4, CBR1, CBR3, CCDC126, CCDC134, CCDC50, CCDC80, CCL11, CCL14, CCL15, CCL16, CCL17, CCL18, CCL19, CCL21, CCL22, CCL23, CCL25, CCL27, CCL28, CCL3, CCL5, CCL7, CCL8, CCM2, CCN3, CCN4, CCN5, CCNH, CCS, CCT5, CD109, CD14, CD160, CD177, CD200, CD200R1, CD209, CD244, CD248, CD274, CD300A, CD300C, CD33, CD36, CD4, CD46, CD48, CD55, CD58, CD59, CD5L, CD68, CD7, CD72, CD86, CD8A, CDCP1, CDH17, CDH5, CDHR5, CDKN1B, CDKN2D, CDNF, CDON, CEACAM8, CEL, CELA2A, CEMIP2, CES1, CETN3, CFB, CFD, CFH, CFHR1, CFHR2, CFHR3, CFHR4, CFHR5, CFI, CFL2, CHAD, CHGA, CHGB, CHI3L1, CHI3L2, CHIT1, CHKB, CHL1, CHMP2B, CHMP3, CHRD, CHRDL2, CHST11, CHST12, CHST15, CHST4, CHST9, CILP2, CINP, CKMT1A, CKMT2, CLEC11A, CLEC12A, CLEC1B, CLEC3B, CLEC4C, CLEC4G, CLIC5, CLINT1, CLMP, CLN5, CLPS, CLSTN1, CLSTN2, CMBL, CMPK1, CNDP1, CNN1, CNP, CNPY3, CNRIP1, CNTFR, CNTN1, CNTN2, CNTN4, CNTN5, CNTNAP2, COCH, COL10A1, COL11A2, COL15A1, COL18A1, COL1A1, COL2A1, COL3A1, COL6A1, COL6A2, COL6A3, COL9A1, COLEC10, COLEC11, COLEC12, COLGALT1, COMP, COMT, CP, CPA4, CPB1, CPB2, CPLX1, CPLX2, CPM, CPN2, CPNE1, CPOX, CPQ, CPXM1, CPZ, CR1, CR2, CRABP2, CRADD, CRAT, CREB3L4, CREG1, CRELD1, CRH, CRHBP, CRIPTO, CRISP2, CRISPLD2, CRLF1, CRNN, CROT, CRP, CRTAC1, CRTAM, CRYBB1, CRYGD, CRYZ, CSF1R, CSF2RB, CSGALNACT2, CSK, CSRP1, CST1, CST2, CST3, CST4, CST5, CST6, CST7, CTRB1, CTRB2, CTSB, CTSD, CTSE, CTSF, CTSH, CTSO, CTSS, CTSV, CTSZ, CX3CL1, CXCL1, CXCL10, CXCL11, CXCL12, CXCL16, CXCL5, CXCL6, CXCL8, CXCL9, CYB5A, CYB5D2, CYB5R2, CYRIB, CYTL1, DAPK2, DAPP1, DARS1, DARS2, DBI, DBNL, DCLK1, DCTD, DCTPP1, DCXR, DDOST, DDT, DDX19A, DDX19B, DECR1, DECR2, DEF6, DEFA5, DEFB1, DEFB104A, DEFB4A, DHX58, DKK1, DKK3, DLK1, DLK2, DLL1, DLL4, DMKN, DNAJA4, DNAJB1, DNAJB11, DNAJB12, DNAJB14, DNAJB4, DNAJB6, DNAJB9, DNAJC10, DNAJC17, DNAJC27, DNAJC30, DNER, DNPH1, DOC2B, DOK2, DPEP1, DPEP2, DPP7, DPT, DPY30, DSC2, DSCAM, DSG2, DTD1, DTD2, DTX3L, DTYMK, DUSP28, DUT, DYNLL2, EBI3, ECH1, ECHS1, ECI1, ECI2, ECM1, EDAR, EDIL3, EFEMP1, EFNA3, EFNA5, EFNB2, EGF, EGFLAM, EGFR, EGLN1, EHBP1, EIF1AD, EIF2B1, ELANE, ELMO1, EMILIN3, ENDOU, ENG, ENGASE, ENO2, ENO3, ENPEP, ENPP2, ENPP5, ENPP6, ENPP7, ENTPD1, ENTPD5, ENTPD6, EPB41, EPHA1, EPHA10, EPHA2, EPHA4, EPHA5, EPHB1, EPHB2, EPHB4, EPHB6, ERAP1, ERAP2, ERBB3, ERLEC1, ERO1B, ESAM, ESD, ESM1, ESS2, ETFA, EVA1C, EVL, F10, F11, F13B, F2, F5, F7, FABP1, FABP2, FAH, FAHD1, FAIM, FAM151A, FAM171A1, FAM171B, FAM177A1, FAM20A, FAM20B, FAM234B, FAM3B, FAM3D, FAP, FAS, FASN, FBLN1, FBLN5, FBP1, FBP2, FCER2, FCGR2A, FCGR2B, FCGR3A, FCGR3B, FCMR, FCN1, FCN2, FCN3, FCRL1, FCRL3, FCRL4, FCRL6, FCRLB, FER, FETUB, FGF2, FGF23, FGFBP1, FGFBP3, FGFR1, FGFR3, FGG, FGL1, FGL2, FGR, FH, FHIT, FIS1, FJX1, FKBP1B, FKBP2, FKBP4, FKBP7, FLII, FLRT2, FLRT3, FLT1, FLT4, FMOD, FN1, FOLH1, FOLR2, FOLR3, FOXO3, FRZB, FSTL1, FSTL3, FSTL4, FSTL5, FTCD, FTL, FUT3, FUT5, FUT8, G3BP1, GAA, GABARAPL2, GALNT13, GALNT16, GALP, GAPDH, GAS1, GAS6, GATM, GBP1, GBP2, GC, GCA, GCKR, GCLM, GDF15, GDI2, GFER, GFRA1, GFRA2, GFRAL, GFUS, GGH, GGPS1, GHR, GKN2, GLB1, GLCE, GLIPR1, GLIPR2, GLO1, GLRX, GLRX2, GLRX3, GLTPD2, GLUL, GM2A, GMDS, GMFG, GMPR, GMPR2, GNLY, GNMT, GNPDA1, GNPNAT1, GNPTG, GNRH2, GOLM1, GOLM2, GP1BA, GP5, GP6, GPC1, GPC5, GPC6, GPCPD1, GPD1, GPNMB, GPT, GPX7, GRAMD1C, GRAP2, GREM1, GREM2, GRHPR, GRN, GSN, GSR, GSS, GSTA1, GSTM1, GSTM3, GSTM4, GSTO1, GSTP1, GSTT2B, GSTZ1, GUCA2B, GUK1, GUSB, GXYLT1, GZMA, GZMB, GZMK, GZMM, H1-10, H6PD, HABP4, HADH, HAGH, HAPLN1, HAVCR1, HAVCR2, HBEGF, HBQ1, HBZ, HDGF, HDGFL3, HDHD2, HDHD3, HEBP1, HEXB, HEXIM1, HEXIM2, HGD, HGF, HGFAC, HHIP, HIBCH, HINT1, HJV, HK2, HLA-DQA2, HMBS, HMOX1, HNRNPAB, HOMER2, HP, HPCAL1, HPGDS, HPSE, HRG, HS3ST3B1, HS6ST1, HS6ST3, HSD17B14, HSF1, HSP90B1, HSPA13, HSPA1A, HSPA1B, HSPA1L, HSPB1, HSPG2, HTATIP2, HTN3, HTRA1, HYAL1, IBSP, ICAM1, ICAM4, ICAM5, IDH1, IDI1, IDI2, IDO1, IDUA, IER3, IFI16, IFIT3, IFNAR1, IFNGR1, IFNL3, IFNLR1, IGDCC4, IGF1R, IGF2R, IGFALS, IGFBP1, IGFBP2, IGFBP3, IGFBP4, IGFBP5, IGFBP6, IGFBP7, IGFLR1, IGLL1, IGLON5, IGSF3, IGSF8, IHH, IL10RB, IL11RA, IL12B, IL12RB1, IL15RA, IL16, IL17B, IL17RA, IL17RD, IL18R1, IL18RAP, IL1R1, IL1R2, IL1RAP, IL1RN, IL20RA, IL22, IL22RA2, IL27RA, IL2RA, IL2RB, IL33R, IL36R, IL5RA, IL6R, IL6ST, IL7R, IL9, INHBA, INHBB, INHBC, INPP5B, INSL5, INSR, IRAG1, IRAK4, IRF2, IRF3, ISG15, ISLR2, ISOC1, ITGA2, ITIH1, ITIH2, ITIH3, ITIH4, ITIH5, ITLN1, ITPA, ITPKA, IVD, JAG1, JUND, KCNAB2, KDR, KIAA1549L, KIR2DL3, KIR2DL4, KIRREL2, KIT, KL, KLB, KLC1, KLK10, KLK11, KLK12, KLK13, KLK14, KLK3, KLK7, KLK8, KLKB1, KLRB1, KNG1, KPNA2, KPNA6, KREMEN1, KRT1, KRT20, KRT5, KYAT3, KYNU, LAG3, LAMC2, LANCL1, LAP3, LARGE1, LAYN, LBP, LCN1, LCN2, LCP1, LCT, LDHA, LDHB, LDHC, LDLRAP1, LEAP2, LECT2, LEFTY2, LEPR, LGALS2, LGALS3, LGALS3BP, LGALS4, LGALS9, LGALSL, LGMN, LGR4, LGR5, LHB, LIFR, LILRA2, LILRA4, LILRA5, LILRA6, LILRB1, LILRB2, LILRB3, LILRB5, LIMA1, LINGO1, LIPN, LMAN2, LMAN2L, LOXL3, LPO, LRIG1, LRIG3, LRP10, LRP11, LRP12, LRP4, LRP8, LRPAP1, LRRC15, LRRC32, LRRC4B, LRRC4C, LRRTM2, LRRTM4, LSAMP, LTA, LTBP4, LTF, LUM, LY6G6D, LY75, LY9, LYPD3, LYPLAL1, LYVE1, LYZ, LZIC, MAGI2, MAN1A2, MAN1C1, MAN2B2, MANBA, MANEA, MANF, MANSC1, MANSC4, MAP1LC3A, MAP2K1, MAP2K3, MAP3K3, MAPK12, MAPK13, MAPK3, MAPK8, MAPK9, MAPKAPK2, MAPRE1, MAPRE2, MARK3, MASP1, MATN2, MATN3, MATN4, MAX, MBL2, MCEE, MCEMP1, MCF2L, MCL1, MDGA1, MDGA2, MDH1, MDK, MESD, MET, METAP1, METTL24, MFAP2, MFAP4, MFGE8, MFNG, MGAT1, MGAT2, MGAT4B, MGAT4C, MGP, MIA, MICA, MICB, MIF, MINPP1, MLN, MMAB, MMP1, MMP10, MMP12, MMP13, MMP16, MMP19, MMP2, MMP7, MMP8, MMP9, MPG, MPIG6B, MPO, MPPED2, MPST, MRC1, MRC2, MSMB, MSMP, MSR1, MST1, MTHFD1, MTHFD2, MTHFS, MTHFSD, MTRF1L, MUC16, MUSK, MVD, MX1, MXRA7, MXRA8, MYBPC1, MYO6, MYOC, MYOM2, MYORG, MYZAP, MZB1, NAAA, NADK, NAGK, NAGLU, NAGPA, NANS, NAP1L4, NAPG, NAXE, NBL1, NCAM1, NCAM2, NCAN, NCF1, NCR1, NCR3, NDE1, NDRG3, NDST1, NECTIN2, NECTIN4, NEGR1, NEK7, NELL1, NEO1, NETO1, NEU1, NFASC, NFKB1, NHEJ1, NID1, NID2, NIT2, NLGN1, NLGN2, NMB, NME2, NME4, NMRAL1, NMRK1, NMT1, NMT2, NNMT, NOG, NOTCH1, NOTCH3, NOTUM, NPDC1, NPL, NPNT, NPPA, NPPB, NPTX1, NPTX2, NPTXR, NPW, NQO1, NQO2, NRBP1, NRCAM, NRP1, NRP2, NRXN3, NSF, NSFL1C, NT5C, NT5C2, NT5C3A, NT5C3B, NT5DC3, NT5E, NT5M, NTF3, NTM, NTN1, NTN4, NTNG1, NTRK2, NTRK3, NUCB1, NUDCD3, NUDT1, NUDT12, NUDT2, NUDT5, NUDT9, OAF, OBP2B, OGN, OLA1, OLFM1, OLFM2, OLFML3, OLR1, OMD, OMG, OPCML, OSMR, OVCA2, OXT, P4HB, PAICS, PAK4, PAM, PARK7, PARP1, PARVA, PAWR, PCBD1, PCBD2, PCDH10, PCDH9, PCNP, PCOLCE, PCOLCE2, PCSK1, PCSK2, PCSK7, PCSK9, PCYOX1, PDCD1LG2, PDCD5, PDCD6, PDCD6IP, PDE4A, PDE5A, PDGFA, PDGFD, PDGFRA, PDGFRB, PDGFRL, PDHX, PDIA5, PDK1, PDLIM1, PDLIM4, PDXK, PEAR1, PEBP1, PECR, PELO, PENK, PEX14, PF4, PF4V1, PFKM, PGD, PGLS, PGLYRP1, PGLYRP2, PGLYRP3, PGM1, PGM2, PGP, PHPT1, PI3, PIANP, PIGR, PIK3CG, PILRA, PIP, PIP4K2A, PKDCC, PKLR, PKP2, PLA2G12B, PLA2G2A, PLA2G7, PLA2R1, PLAAT2, PLAT, PLAU, PLAUR, PLCG1, PLCG2, PLD3, PLEK, PLEKHA1, PLEKHA7, PLG, PLOD2, PLOD3, PLTP, PLXNA1, PLXNA4, PLXNB2, PLXNC1, PLXND1, PMEL, PMM1, PMM2, PMVK, PNKP, PNLIP, PNLIPRP1, PNLIPRP2, PNP, POFUT1, POFUT3, POGLUT1, POGLUT3, POLI, POLM, POMC, POMGNT2, POR, POSTN, PPA1, PPA2, PPCS, PPIC, PPID, PPIE, PPIH, PPIL1, PPP1R14A, PPP1R1A, PPP2R5A, PPT1, PRCP, PRDX1, PRDX6, PREP, PRG3, PRKCA, PRKCB, PRKCSH, PROC, PROK2, PROS1, PRPSAP1, PRPSAP2, PRSS1, PRSS2, PRSS22, PRSS27, PRSS3, PRSS57, PRSS8, PRTN3, PRXL2A, PSAP, PSAPL1, PSAT1, PSG3, PSG4, PSG5, PSG7, PSG9, PSMB1, PSMB4, PSMD9, PSME1, PSME2, PTEN, PTGDS, PTGES2, PTGFRN, PTGR1, PTGR3, PTHLH, PTK7, PTN, PTPN7, PTPN9, PTPRJ, PTPRS, PTPRU, PXDN, PYGL, PYY, PZP, QDPR, QPCT, QPCTL, QSOX2, RAB1A, RAB21, RAB22A, RAB31, RAB6B, RAD23B, RAD51D, RALB, RAP1GDS1, RARRES1, RARRES2, RBM17, RBP1, RBP4, RBP5, RCAN1, RCN1, RECQL, REG1A, REG1B, REG3A, REG3G, REG4, RELT, REN, RET, RETN, REXO2, RFESD, RFK, RGMA, RGMB, RGS18, RHOC, RIDA, RIGI, RIPK2, RMDN1, RNASE1, RNASE2, RNASE3, RNASE4, RNASE6, RNASET2, RNPEP, ROBO1, ROBO2, ROR1, ROR2, RPE, RPIA, RPN1, RPS6KA1, RRAS2, RRM1, RRM2B, RSPO1, RSPO3, RSPO4, RTN4IP1, RTN4R, RTP4, S100A12, S100A14, S100A16, S100A2, S100A4, S100A6, S100A7, S100A9, SAA1, SAA2, SAA4, SAR1A, SARS1, SARS2, SAT2, SBDS, SCARA5, SCARF1, SCARF2, SCG3, SCGB3A1, SCGN, SCIN, SCO2, SCUBE1, SCUBE3, SDCBP2, SDF2, SDF2L1, SDSL, SECTM1, SELE, SELENOM, SELENOW, SELL, SELP, SELPLG, SEMA3C, SEMA3E, SEMA3G, SEMA4A, SEMA4C, SEMA4D, SEMA5A, SEMA6A, SEMA6B, SEMA7A, SEPSECS, SEPTIN11, SERPINA1, SERPINA10, SERPINA11, SERPINA12, SERPINA3, SERPINA4, SERPINA5, SERPINA9, SERPINB1, SERPINB4, SERPINB5, SERPINC1, SERPINE1, SERPINE2, SERPINF1, SERPINF2, SERPING1, SERPINH1, SEZ6L, SF3B4, SFRP1, SFRP4, SFTA2, SFTPB, SFTPD, SGK3, SH3BGRL2, SH3BGRL3, SH3BP2, SH3GLB2, SHANK3, SHBG, SHH, SHMT1, SIAE, SIGLEC1, SIGLEC12, SIGLEC14, SIGLEC5, SIGLEC6, SIGLEC7, SIGLEC9, SIRPA, SIRPB1, SIRPG, SLAMF6, SLAMF7, SLIT2, SLITRK1, SLITRK3, SLITRK5, SLITRK6, SLMAP, SLPI, SMAD1, SMAP1, SMOC1, SMOC2, SMPD1, SMPDL3A, SNAP29, SNCA, SNPH, SNUPN, SNX1, SNX8, SOD3, SORCS1, SORD, SPARC, SPARCL1, SPART, SPATA20, SPHK1, SPINK1, SPINK2, SPINK4, SPINK5, SPINK6, SPINK7, SPINT1, SPINT2, SPINT3, SPOCK2, SPOCK3, SPON1, SPON2, SPP1, SRA1, SRGN, SRI, SRL, ST13, ST3GAL1, ST3GAL6, ST6GALNAC6, ST8SIA6, STAMBP, STAMBPL1, STARD5, STAT3, STAT6, STC1, STIM1, STX7, STX8, SUB1, SULT1A3, SULT2A1, SUMO3, SVEP1, SWAP70, SYK, SYT11, TAC1, TAFA5, TAGLN, TAGLN2, TALDO1, TAPBP, TAPBPL, TAX1BP3, TBCB, TBCE, TCEA2, TCL1A, TCN1, TCN2, TEC, TEK, TEPSIN, TES, TESC, TF, TFF1, TFF2, TFF3, TFPI, TFPI2, TFRC, TG, TGFBI, TGFBR3, TGM2, TGM3, TGM4, THBS1, THBS2, THBS3, THBS4, THG1L, THSD1, THYN1, TIE1, TIGIT, TIMD4, TIMP2, TIMP3, TIMP4, TINAGL1, TIRAP, TLE5, TLL1, TLR1, TLR2, TLR3, TMEFF1, TMEM106A, TMEM106B, TMEM132A, TMEM132B, TMEM132C, TMEM132D, TMEM190, TMEM9, TNC, TNFAIP3, TNFAIP6, TNFAIP8, TNFRSF11B, TNFRSF17, TNFRSF19, TNFRSF1A, TNFRSF1B, TNFRSF21, TNFSF12, TNFSF13B, TNFSF14, TNFSF15, TNFSF8, TNR, TNXB, TP53I3, TPI1, TPM4, TPP1, TPSAB1, TPSB2, TPST1, TPST2, TRDMT1, TREM1, TREM2, TREML1, TREML2, TRIL, TRIM3, TRIO, TSG101, TSSC4, TSTD1, TTL, TWSG1, TXNDC12, TXNDC15, TXNDC5, TXNL4B, TYRO3, UAP1, UBASH3B, UBE2C, UBE2F, UBE2N, UBLCP1, UBXN2B, UCMA, UGDH, UGT1A1, UGT1A6, ULK3, UNC5B, UNC5C, UNC5D, UPP1, UROD, UROS, USP15, USP8, UST, UXS1, VARS1, VASN, VAT1, VAV1, VEGFA, VEGFC, VIM, VIT, VNN2, VOPP1, VPS26A, VSIR, VTA1, VTN, VWA1, VWA2, VWC2, VWF, WARS1, WBP2, WFDC1, WFDC2, WFDC5, WFIKKN1, WFIKKN2, WIF1, WWOX, XCL2, XPNPEP1, XRCC4, XXYLT1, YWHAB, ZFAND1, ZG16B, ZYX
